Gene lists read by software from the paper's tables and supplementary files (Rummagene). Names were converted to human gene symbols, whatever the organism studied; row order is not kept.

Genes (19): EPS8, PPP2R1A, SH3RF1, SLBP, SNRPG, POLI, PRPF31, CCNL1, YOD1, COX5A, HMOX2, CLIC2, CLEC4C, BIRC2, SLC25A5, CAPRIN2, SMIM29, MYDGF, FBP1
Column: NIHMS2103762-supplement-suppl.docx-1-Gene

Genes (19): GIMAP5, CS, VPS18, CAPRIN2, ZNF701, PPP2R1A, MRPL51, CHCHD2, FAM153A, STEEP1, HMOX2, HIRA, SLC25A3, SH3RF1, MAPKAPK3, ARHGDIA, ZNF506, SMIM29, PRPF39
Column: NIHMS2103762-supplement-suppl.docx-2-Gene

Genes (28): SEC62, NACC1, SLBP, CLIC2, FAM153A, SH3RF1, HMOX2, CLEC4C, PPP2R1A, CCNL1, FBP1, CAPRIN2, ARHGDIA, COX5A, SLC1A3, PFDN1, SMIM29, PRPF31, PRPF6, YOD1, VAMP8, CUBN, MYDGF, BIRC2, POLI, EPS8, SLC25A5, SNRPG
Column: NIHMS2103762-supplement-suppl.docx-3-Gene

Paper: PMC12362314
